Gene lists read by software from the paper's tables and supplementary files (Rummagene). Names were converted to human gene symbols, whatever the organism studied; row order is not kept.

Genes (23): TNF, SLC22A11, IL6R, PPARG, SLC22A12, ACHE, ALDH2, IGF1R, ESR1, SCN2A, NPC1L1, CASR, CHRM2, PPARA, ABCC8, CACNA1D, TNFSF11, DIO1, KCNJ11, GRIN3B, PLG, SCN1A, PDE4D
Column: 41598_2019_Article_54849.nxml--Gene
Caption: of the known mechanism-based adverse effects of several drug classes are included in Table **3**  (following pages). Illustrative examples of mapping SNPs curated in the GWAS catalogue to genomic linkage dis-equilibrium (LD) intervals containing targets of licensed and clinically used drugs (adapted with modification from.Finan C, Gaulton A, et al. Sci. Translational Med. 2017 Mar 29; 9(383). pii: eaag1166. doi: 10.1126/scitranslmed.aag1166)ALDH2PDE4DIGF1RTNFSF11ESR1PLGTNFCACNA1DNPC1L1PPARACASRIL6RABCC8KCNJ11PPARGSCN1AGRIN3BSLC22A12SLC22A11SCN2ADIO1ACHECHRM2

Paper: PMC6906499
